Paper: PMC11545208
Gene lists read by software from the paper's tables and supplementary files (Rummagene). Names were converted to human gene symbols, whatever the organism studied; row order is not kept.

Column: cells-13-01795.nxml-Table_1-Homo_sapiens
Genes (8): DEPDC5, MIOS, NPRL2, NPRL3, SEC13, SEH1L, WDR24, WDR59
